Paper: PMC5655477
Source: Rummagene, which extracts columns of genes from supplementary tables. Genes are given as human symbols even where the study used another organism, and not in the table's order.

Column: pone.0186469.s003.xlsx-Sheet1-Gene_symbol
Caption: genes of the Wnt (p-value = 1.119e-7; S2 Table) and Shh (p-value = 8.456e-5; **S3 Table**)  Shh-related genes.BaseMean, mean of normalized read counts across all samples; Log2FC, log2 fold change; FDR, False discovery rate, refers to Benjamini-Hochberg adjusted p- value.(XLSX)  Click here for additional data file
Genes (37): FZD10, PAX3, MYCN, DLX2, FOXE1, MSX1, GLI1, DYRK2, FZD3, BMP7, BMP4, FOXM1, ARRB1, FZD7, PTCH2, STK36, PIK3R5, BNC1, TCF7L1, JAG1, WNT5A, SMO, FBXW7, PTCH1, SOX10, LEF1, SOX9, TP63, SHH, ACVR1, ADCY7, FOXN1, DLX5, FLG, HHIP, BMAL1, GLI3

Column: pone.0186469.s004.xlsx-Sheet1-Downregulated_Genes
Caption: identified a total of 47 differentially expressed genes involved in one of these pathways (**S4 Table**)  Differentially expressed genes known to be involved in the murine HC in alopecic skin from dogs with AX as compared to healthy Pomeranians.BaseMean, mean of normalized read counts across all samples; Log2FC, log2 fold change; FDR, False discovery rate, refers to Benjamini-Hochberg adjusted p- value.(XLSX)  Click here for additional data file
Genes (45): FZD10, BNC1, WIF1, MSX2, BMAL1, GLI1, PAX3, ACVR1, CDH3, SGK3, BMP8B, LEF1, SFRP2, DLX3, CSNK2A2, SHH, LGR5, MMP7, SMO, FGF5, BMP4, JAG1, FOXN1, SMAD7, TCF7L1, RSPO2, GLI3, NFATC1, PTCH1, WNT10B, TCF7, HOXC13, SOX10, FZD7, SMAD2, LGR4, PTCH2, NCAM1, LHX2, WNT5A, BMP7, CUX1, SOX9, CTNNB1, FZD3

Column: pone.0186469.s005.xlsx-Sheet1-Downregulated_Genes
Caption: in the hypothalamic-pituitary-gonadal axis including sex hormone synthesis, vitamin D synthesis and melatonin metabolism (**S5 Table**)  Differentially expressed genes involved in the regulation of gonadotropin releasing hormone and sex hormone synthesis, vitamin D synthesis and melatonin metabolism.BaseMean, mean of normalized read counts across all samples; Log2FC, log2 fold change; FDR, False discovery rate, refers to Benjamini-Hochberg adjusted p- value; HF, hair follicle; GnRH, Gonadotropin-releasing hormone; ORS, outer root sheath; DP, dermal papilla.(XLSX)  Click here for additional data file
Genes (10): KISS1, CYP27B1, ESR2, CYP1A1, RXRG, PRKCB, HSD17B14, CYP1B1, CYP24A1, VDR

Column: pone.0186469.s002.xlsx-Sheet1-Gene_symbol
Caption: of both up-and downregulated genes revealed that genes of the Wnt (p-value = 1.119e-7; **S2 Table**)  Wnt-related genes.BaseMean, mean of normalized read counts across all samples; Log2FC, log2 fold change; FDR, False discovery rate, refers to Benjamini-Hochberg adjusted p- value.(XLSX)  Click here for additional data file
Genes (31): CTNNB1, PAX3, DLX3, CUX1, DLX2, TCF7L1, PLCB2, PPP2R1B, FZD10, PPP3CC, NFATC2, WNT4, FZD3, MAPK6, CCNA2, WNT5A, CCN4, SFRP2, WNT10B, PPP2CA, MMP7, BRAF, ADCY7, FZD7, PRKCB, TCF7, CSNK2A2, WNT2, LEF1, TP63, NFATC1

Column: pone.0186469.s001.xlsx-Sheet1-Gene_Name
Caption: Of those, 569 genes were upregulated and 1029 were downregulated in dogs with AX (**S1 Table**)  Results of differential expression analysis.Significantly differentially expressed genes with a false discovery rate (FDR) ≤ 0.01, sorted by log2 Fold Change; BaseMean, mean of normalized read counts across all samples; LfcSE, standard error of the log2FoldChange; Stat, the log2FoldChange divided by lfcSE.(XLSX)  Click here for additional data file
Genes (1319): NUP62CL, MTCL1, THEM5, VAT1L, LAD1, KCNE1, COL8A2, RASSF9, LBR, RCC1, TTYH2, MYD88, CPA6, C1QTNF1, BCL7A, SAMD11, LHX2, SLAMF7, EMILIN3, CCSER2, HDC, PRSS53, PTBP3, KHK, FMNL1, MARCHF3, MAPK6, LXN, CHRM3, IL37, SAMD8, CYP2B6, CCL4, ORC1, TLR2, RNF225, MEST, FZD6, MAP7, CLIC2, ATP6V0A4, RIPPLY3, GABRP, NFATC2, NR4A2, DRC11L, SEMA7A, CSDC2, DLX1, SLC29A4, MXRA5, PAPPA, RXRG, DTX3L, SLC1A4, SLC39A8, EFHD1, SLC39A6, REEP2, ASIC1, SLC30A8, ENO2, RNF112, ZDHHC13, KIF2A, CLU, E2F3, KRTAP11-1, SPHK2, CORO1A, NBL1, DGKE, IL20RA, PPME1, ZNF652, TRPV3, AURKA, RAP1GAP, MKRN1, CASTOR1, OSR2, MSX2, C1R, GLRX, KLK12, PLK2, PLA2G5, PPP2R2B, MFSD2A, AFAP1L2, PSD2, OTUB2, PTCH1, RAC3, IFI35, CENPA, ADAMTS17, KRT36, PTPN6, GPRIN1, TECTA, IGF2, DEPDC7, ZAP70, SPP1, DRAM1, TNFRSF1B, LGI4, GCNT3, ABCA1, N4BP2L1, PSME1, PROKR1, NUDT19, GPLD1, TRAF3IP3, STING1, SNX20, DNAJC17, HERC4, CDK14, VLDLR, RBM20, HS3ST1, WIF1, SP6, CORO2B, DMGDH, LY6G6D, HPCAL1, CCR6, CDV3, TRAF5, MARK3, S1PR3, GRM2, FEM1B, TAP1, GPR155, ENTPD3, AP1S2, CHI3L1, CACNA1I, STMN1, PROS1, LAP3, MT2A, NOTUM, NNT, ATP10B, GPR156, SCNN1G, FGD2, TBC1D10C, FYB1, LIX1, KRTAP8-1, CD37, WNT4, SUN2, CDCA3, ARHGDIG, DENND1C, NCBP2, CYP1A1, IL36G, SERAC1, SLC46A3, SOX9, LRRC75B, THBS3, ITFG2, SLURP1, PDE6B, KRT16, LPAR5, KIAA0930, SASH3, KIAA1210, KRT14, DYRK2, ATP2C2, KCNC4, FBXO42, WNT2, SERPINC1, SFXN1, PLBD1, CGNL1, VDR, ANKRD50, JAG1, FCER1A, HHIP, PELI1, TNFRSF21, IL18, IRX2, EIF2B2, CRYL1, TIPE2, HAL, TMPRSS2, PEA15, NCKAP1L, CPA5, NGEF, EFR3B, FOXP4, ASL, SH3TC1, ZNF618, FAM110A, NYAP1, FNBP1L, BNC2, DDB2, BMPER, TPPP3, WFDC5, NCKAP5, DRC12, LGR5, RGS14, DNAJC6, GPR141, HMGB3, MEMO1, CALML5, DSG4, BAMBI, DNAH17, TIAM2, SORCS2, FRMPD1, DLGAP5, KLK7, KRT28, EIF2B5, SLC5A8, CRNN, KIAA0040, MAMLD1, FGF5, PAQR4, LTB, UNC79, FBXO32, SNX31, MAT1A, SEZ6L, KISS1, ACTBL2, LAT2, DACH1, C1QL1, PARP8, PTGS1, NAP1L2, VASH2, FBXO27, BPI, WAS, ADGRA3, RASSF3, ELN, KRT40, EPGN, AGO4, ELMO1, GCLM, ENPP3, FZD7, ZSWIM1, L3MBTL4, DEGS1, TLR8, WIPI1, GATB, SLC30A9, RIPOR2, ACAD9, ZDHHC21, SLC36A1, KCNA3, TCF7, GRXCR2, MICAL2, UNC93A, FKBPL, ATAD2B, GABRE, SLC4A1, IFI44, DNAI2, HCLS1, BEND4, ARL4C, AKIRIN1, MME, BRAF, ACTN1, TYROBP, PRSS56, F3, NRP2, SMOX, SDCBP2, PDE8A, SLC20A2, SLC66A1, PLET1, IRAG2, MARCHF8, CHGA, SLC38A3, CENPT, PTK6, SYT17, GMCL1, CD8B, GUCY1A2, ARHGAP30, PSORS1C2, UBALD2, MAFB, KIF18B, ARNT2, SLC16A14, LVRN, ESPL1, WNT10B, CASP14, TSC22D3, TLE3, OVOL1, RELT, TIFAB, HSPB3, SLC29A1, ACVR1, HAS3, OSBP2, SPAM1, OVOL2, GAS2L3, ADAM19, IQSEC2, GPR83, OSBPL10, CLNK, DEGS2, CXXC4, TMEM109, NCAM1, FMO2, ACAT2, PCOLCE2, WNK4, NRN1, RALGPS2, AIPL1, AKR1E2, CRYBG3, SPECC1L, CDH1, KRTAP26-1, PICK1, VASP, EFHC2, CTNNB1, POLR3G, CSTA, PALLD, WDR26, P2RY10, TOP2A, MYH14, PLXNC1, PGAP4, FAM180A, AKAP17A, TOM1L1, FHL2, SACK1C, FXYD1, CDK15, SNCA, FBN2, KIF16B, LMNB1, FGF14, CTSZ, RASGEF1B, TNMD, ABCB8, CLEC5A, ITGA4, SACK1G, GCAT, GPC4, NCF4, TNFSF9, S1PR5, FYN, KPRP, NFE2L2, IL6R, DUSP14, RGS20, TTC38, DLX2, CTSE, CALHM4, TRIM59, AGFG2, KLK9, GPR65, ARRB1, TFAP2C, MPP2, CCR2, TPM1, ATG9B, TGFBI, OTOP2, ARSJ, TNFRSF19, SLAMF9, XCL2, EPHA3, POLR3H, IRGQ, ADGRE2, SYNE1, FANCM, RIDA, ARHGAP15, ZDHHC18, ANKRD33, ARHGEF26, AUTS2, PSMB8, CYRIA, SPIRE2, CCL21, DSC2, AK5, IL12B, ASCL4, RNF222, MYCN, FXYD5, ARHGAP9, IL20RB, KRT72, SLC15A1, TREX1, IL16, CLDN20, DLGAP1, ANXA11, REXO2, PLB1, SCNN1B, PSME2, PLXNA2, KRT1, MST1R, PIK3CD, KRT82, CFAP45, HEPHL1, ANP32A, MYBL2, SLCO5A1, CYB5R2, KIF11, ASCC2, LRP11, GPRC5D, LPXN, DPP4, LZTS1, STX1B, IGF2BP2, GPR179, SLC17A8, MREG, RNF152, BAALC, FES, PDZRN3, TSPAN4, KRT10, SLC11A2, LGR4, TMEM45A, LYN, DNAJC7, CNKSR3, SCUBE2, SLC38A5, BMP8B, UTP3, FZD3, DBX2, DRC10, MLF1, BMAL1, STOX1, FLG, GIPC2, ADA2, PARVB, CLCA2, ESR2, S100A12, FOXM1, CFTR, PITHD1, TAGAP, ADGRG1, FBXW7, MYO7A, CX3CR1, NFKBIA, RASL10B, ZW10, THBS4, JAK3, CORIN, GIMAP4, SLC3A2, KIAA1958, CAPN6, RDH10, SPINT1, SLCO4A1, TMEM132C, SERPINB10, AQP3, SDC1, ADH4, TMEFF2, PRRC1, CA13, ASAH2, ZC3H12C, TLN2, PSMB9, WFIKKN2, OGDHL, STYK1, RGS18, FOXE1, RFLNB, OSR1, SOWAHC, DPEP1, NPVF, SFN, FBXO10, GNMT, SHC4, SLC8A2, CAPN8, CARMIL1, MSI1, MASP1, CMPK2, DESI2, CISH, BUB1B, RNF180, MMP25, CD3D, CPO, GARRE1, CLEC4G, COL11A1, KRT33A, ANO3, SOX4, ALPK1, KIF3C, PRICKLE1, SOX7, SLC9A2, EPAS1, C1QTNF3, ELMOD1, SELENOS, EIF2S1, RNASE4, FERMT3, ABHD1, SLC34A2, SLC44A4, RUMY1, IAH1, BMP4, MPPE1, HSD17B14, PTPN14, ESYT3, SLC39A10, CDCA7L, UCHL3, PLA2G2F, ARHGEF28, TRIM22, CCNF, TNFRSF8, CD164, CD209, CGREF1, ZNF664, SCNN1D, BICDL2, KDM5B, BIRC3, CLDN14, STK17A, LGALS4, AOAH, PAQR5, IL15RA, EIF2AK1, CASP12, LYVE1, PEBP4, ANKRD6, KNL1, H3-3A, FGF22, S100A9, PPP2CA, CBS, MEIOB, ASB13, NUDT3, NAV2, ANGPTL7, ADAM23, TP63, NUP210, STEAP1, RNF34, ESCO2, MINDY1, GRIP1, EPHA2, ATP8A2, RCOR2, PAM, RAB39B, KRT38, USP18, INTU, KIF2C, ADAMTS12, TESPA1, EHD4, IL1A, BLNK, DCBLD1, CSNK2A2, SLC25A25, TMTC4, ARL15, TMEM132B, PRR9, RNF149, UMODL1, BRICD5, IFI30, POR, FICD, HSPA4L, ECEL1, EPHB3, ALOX5, CDKN2AIP, NEU2, LDHB, SPNS2, ARSH, CYP1B1, SLC7A8, LTB4R, MKI67, SPINK5, GADD45A, MAP3K20, PKP3, CAPN12, CCNB3, USP16, PDE4B, NRIP3, METAP2, NSD2, UBASH3B, ADAMTS8, ZDHHC5, ARHGAP28, MPP4, ITGA5, DAPL1, NT5DC2, ELF5, ADGRL3, LOXHD1, OTUD1, IGSF23, IRX1, HSPA2, PAX3, SCD5, GLCE, VCF1, CD27, MVD, MS4A2, PPFIBP2, BAIAP2L2, ST14, CECR2, JAM2, CCL5, CDCA2, LYZ, TANC2, RNF25, DRC5, CAMTA1, PAPSS1, TJP2, STK32B, MXD1, OSBPL3, CD2, NOX5, FXYD4, GPRC5A, NEO1, IFT22, SLC46A2, GPR137C, RAI14, CH25H, TRERF1, STEAP2, TENT5B, CADPS, COL28A1, SLC28A3, CARNMT1, PROM1, RERG, CARS1, TDRP, DLX5, DUSP2, AGRN, GTF2I, TTYH3, PTPN11, USP35, CCKBR, SLAIN1, WNT5A, ITIH4, SERINC5, TMEM43, ROGDI, TSPAN18, SHISA2, PRKCB, SLC1A5, PHYHIP, MAPK4, CCDC116, B4GALNT3, TTC29, KASH5, STK39, PIF1, FLNB, HOXA9, FZD10, TMX4, CASP7, JMY, MARCKSL1, VSIG8, SPATS2L, GABRA2, KCNJ12, AMOTL1, KLK11, CTSD, RFLNA, COL26A1, USP32, CLDN17, MAT2A, LYG2, SZRD1, SOX15, CYP4B1, KLK4, ARHGDIB, UNC5B, ANXA7, ILDR2, BACH2, GNG4, MYL6B, FTL, CDH3, MAPRE2, NFIC, GALNT15, GNG2, SLIT1, BUB1, ARHGAP24, GAS7, PROCR, MEP1B, TDP2, RIOX2, CYTH4, SPAG5, BMP7, HPSE, XBP1, CDK1, LNX1, KLK10, ETV3L, GJD2, TFPI2, FDPS, SOX10, PPM1B, SMPDL3B, CXCR2, CRYBG2, SPAG1, SLC6A14, UHRF1, MARK4, SULT4A1, ELAC2, GLI3, CD55, AMTN, PPP1R2, DLK2, NCKAP5L, NEU3, KRTAP7-1, INA, KRT71, CAPS, ADGRL2, RND1, SMAD2, CMA1, S100A2, CLEC3A, ILDR1, LRATD2, ANK1, TMC7, ZBED2, ROBO1, GPNMB, SERPINB12, IL10RA, CLEC2D, PREX1, CD74, CCNG2, CPA4, CLGN, MMP7, TDRD12, CD7, LRRC49, SLC49A4, SLC25A37, SNAP25, FLT3, GJB2, LYG1, KCTD4, KRTAP16-1, CYP24A1, SRMS, MYO10, GFPT2, ATG4B, NFKB2, LAYN, CEACAM19, GYG1, UAP1, RSPO2, CCL20, ADGRG3, SLITRK2, SPINK9, KRTAP24-1, CCN4, MT1E, PLAAT4, GTF3C1, KCNK6, SLC45A3, PDGFRB, FAIM, DDX59, SSTR2, PARP9, GJA3, SSBP2, ZNF608, CEACAM18, SNAP91, TRIM3, EIF2B3, STK36, NSUN7, ENPP2, POU2F3, ZMAT1, SHC3, CTLA4, ZNG1B, TCHHL1, DAAM2, UACA, EIF2B1, ARHGAP39, PRKAG2, TRIM9, GJB6, NWD2, CLASP1, BHLHE41, KALRN, OTUD7B, UBE2D1, TGM5, BASP1, SULF2, HUNK, SAMD9L, STBD1, AHRR, AK3, ADGRF4, SELENBP1, POP1, NRARP, CD160, PIK3R5, INPP5D, LRRC8E, KRT27, POSTN, SFXN5, CBFA2T3, MAGI3, TP53INP2, QPCT, IL33, AEN, CBLN2, GRAP2, SLC7A11, IGSF11, KLK6, CREB5, PLCB2, IL18RAP, ALOX5AP, ANKRD22, SERBP1, ABLIM2, KRT35, CCDC92, GLI1, STAP2, ZNF783, LPAR6, RNASET2, IFI44L, ZDHHC9, COMP, JAML, ATP8B4, ARID3A, CST7, CYP27B1, GJA1, SCUBE3, FBLN7, KRTDAP, SLC27A6, NPTX2, MPZ, RARB, ELL3, STARD10, PPP1R13B, SEL1L3, HOOK3, CNTNAP2, PLXNA1, KIF20A, APOBR, B3GNT7, LRRC15, MEDAG, EIF2B4, SMAD7, OSGEPL1, NT5C1A, EID3, TIPE3, ITPRID1, RHOF, PTPRC, BEX5, SYTL2, JMJD7, LIPN, GSDMC, LAPTM5, LRRN1, PRKCI, HAGH, AMMECR1, CD83, NRBF2, PRKCZ, GGA2, SHH, MUCL3, CLSTN2, CHST8, BNC1, PLD3, RTKN2, SERPINB1, TGM6, YWHAQ, CIITA, TSHZ2, CERS4, ALS2, DLX4, RIPOR3, GRIN2A, GLUD1, MYPN, TRAK2, SLC40A1, HECW1, NCAPG, TRIM6, UPP1, SERPINB11, SETD7, PAK1, PLAGL1, CELSR2, BCR, PPP3CC, BARX2, ZNF185, MORN3, CORO2A, ADGB, SGK3, CD82, SLC13A3, AIF1L, TCHH, GCLC, CDH13, STXBP6, SLC43A2, NXPE4, PDZD7, KRT2, TESC, SACK1D, TENM2, GID8, TPD52L1, AGAP2, PPP2R1B, CACNB1, SPN, SARDH, TCF7L1, CDCA8, DUSP5, MRGPRG, PLA2G4B, BTK, CXCL16, CASR, RAC2, TRIM66, ETV5, ZNF316, LYPD5, ST8SIA6, ERI1, PGM2, IRF1, PLEKHG1, LOXL3, MARCHF1, NLRC5, B4GALNT4, HIGD2A, MFHAS1, SEMA6A, PDPN, CRLF1, TPRG1, MDFI, PNMT, SNX10, EFNB1, EGFL6, IL2RG, SP100, MAPKBP1, SLC6A9, KRT79, PIM1, CSF2RA, IGFBP6, MSX1, S1PR1, SYT13, ASPM, LRRN2, ZNF366, KRT25, F13A1, MRC2, SFRP2, GLCCI1, MGAT5, BAHD1, MANEAL, RAB11FIP5, DEPDC1, PRDM1, ST6GALNAC3, HLA-DRB1, PTK7, CERS6, TBC1D30, HPCAL4, TMEM45B, JCHAIN, MAN1A2, NLRP1, PYCARD, ADAMTS18, HOXC13, EMP3, CCNA2, CA10, CUX1, PTPN22, GDPD3, SLC38A11, IVL, SKAP1, FARP1, GADL1, VANGL2, PITPNC1, BGN, ATP13A4, SBK1, SPEM1, PLEKHA8, P2RY13, MBP, MLLT1, PTCH2, NECTIN1, NKX3-1, LRRC3B, DCLK3, NFATC1, STRADB, LBH, TLR1, SIK1, CPN2, ANKS1B, SESN3, SLC2A12, PYCR1, TSPAN14, RNF182, LCP2, SMARCC1, ARHGEF16, PLCD1, SRGAP1, CFAP47, LRAT, RAB11FIP4, TTK, USP6NL, IGSF3, CTPS1, CNNM4, TAL1, CTSW, RGN, PDZK1IP1, SMO, IL36RN, RAP1GAP2, ACP7, HSPA14, FOXN1, AHCY, PNP, ADD3, ASS1, TSPYL4, NHS, FHOD3, S100A3, ADCY7, KRT39, ETV7, ABI2, MX2, PTPRZ1, RND2, TMEM140, EDNRB, TPCN1, SRD5A3, SIT1, ACBD4, CASTOR2, PDCD4, STK17B, PREP, WLS, NECTIN2, PLK3, CHAC1, LEF1, KCNK2, SERINC2, STON1, SLC7A1, CTCFL, PHF20, SERPINA3, TIMP1, CD86, SAMSN1, KYAT1, TXNRD1, EPSTI1, RASD2, CACNA1G, RDH12, GAREM1, SCG3, TMEM150C, PRCP, TMEM61, RGS6, TNXB, APBA2, BAG2, FRMD3, GPR87, B2M, EPB41L4A, NQO1, DNAH10, NMT2, SMTN, CNDP2, PLEK, CENPF, SLC7A6, CA2, MPZL2, EVL, SLC6A13, STX6, DLX3, DCLK2, GPR68, KRABD3
